Source: Rummagene, which extracts columns of genes from supplementary tables. Genes are given as human symbols even where the study used another organism, and not in the table's order.

Genes (16): ERLIN2, EXT1, FXR1, GSN, HGFAC, IL15RA, INIP, MKRN2, PSMD6, RAB11FIP1, SNRPG, SNTA1, STIL, TBX6, VKORC1, ZFR
Column: v1.xml-Table_2-Gene_s

Genes (5): BRSK2, PDK1, PTPRN2, TOLLIP, VKORC1
Column: v1.xml-Table_3-Unnamed_6

Paper: PMC5639882
